Gene lists read by software from the paper's tables and supplementary files (Rummagene). Names were converted to human gene symbols, whatever the organism studied; row order is not kept.

Genes (5): CDC7, MCM2, MCM4, MCM6, ZWINT
Column: 41598_2018_Article_31187.nxml--Biomarkers
Caption: validation dataset included 2 samples for normal cervical cells, 2 samples for CIN (grade 2–**3**)  Adj p-values (FDR) and logFC of proposed biomarkers in validating datasetFDRMCM2MCM4MCM6CDC7ZWINT

Paper: PMC6110773
